Paper: PMC12611237
Source: Rummagene, which extracts columns of genes from supplementary tables. Genes are given as human symbols even where the study used another organism, and not in the table's order.

Column: painreports-10-e1313.nxml-Table_1-Downstream_target_s
Genes (25): TRPV1, NLRP3, CCL2, FOXA1, KPNB1, KCNK2, KDM3A, RAP1A, HMGB1, BDNF, STAT3, TLR4, SCN8A, SCN9A, PDK4, MAPK6, CYP24A1, EZH2, MAP3K4, TLR5, HDAC4, AKT3, ZEB1, EGR1, EP300
